Paper: PMC4059257
Gene lists read by software from the paper's tables and supplementary files (Rummagene). Names were converted to human gene symbols, whatever the organism studied; row order is not kept.

Column: pr401169d_si_003.xlsx-Sheet_1-Unnamed_1
Caption: pr401169d_si_003.xlsx
Genes (8): NEFH MIEF1 KIAA1671 RANGAP1 TPST2 SMTN MRTFA RASL10A

Column: pr401169d.nxml--Unnamed_1
Caption: in several tumors, including chronic myeloid leukemia, astrocytic tumors,35 and neurofibromatosis type 2a.36 Table **1**  List of Cancer-Associated Genes on Chromosome 22oncogeneBIDCLTCL1COMTCRKLSEPT5BCRfGSTT1MIFMMP11SMARCB1CHEK2MN1EWSR1LIFNF2fPATZ1MYH9TIMP3MKL1PDGFBfBIKCYP2D6EP300TYMP
Genes (21): CLTCL1 CHEK2 BIK GSTT1 LIF PATZ1 BID COMT MYH9 CYP2D6 CRKL MN1 TIMP3 TYMP MRTFA SEPTIN5 EWSR1 SMARCB1 MIF EP300 MMP11

Column: pr401169d_si_002.xlsx-Sheet1-Unnamed_1
Caption: pr401169d_si_002.xlsx
Genes (46): WBP2NL RIMBP3B RABL2B TSPO TMEM191C CCDC157 CIMIP4 MPPED1 SEC14L3 ENTHD1 DDTL SYCE3 VPREB3 IL17REL CCT8L2 SLC35E4 ACR ATP5MGL C22orf39 CHADL RTL6 PKDREJ PIWIL3 DNAL4 TMEM121B SLC16A8 EMID1 RFPL3 DENND6B RFPL2 DNAJB7 SLC7A4 SEC14L6 TTLL8 SLC2A11 MEI1 APOL4 C22orf15 ZNF70 RIBC2 POTEH SHISA8 SLC5A4 RFPL1 TMEM191B GGTLC2
